Paper: PMC12538952 (part 2 of 6)
Gene lists read by software from the paper's tables and supplementary files (Rummagene). Names were converted to human gene symbols, whatever the organism studied; row order is not kept.

Column: 12864_2025_12133_MOESM10_ESM.xlsx-Supplementary_table_4_B-Unnamed_24
Genes (1963): A1CF, AACS, AAMDC, AAR2, AASS, AATF, ABAT, ABCA1, ABCA12, ABCB10, ABCB11, ABCC3, ABCC9, ABCD3, ABHD17C, ABHD2, ABI2, ABLIM2, ACACA, ACADL, ACAN, ACER2, ACO1, ACOX2, ACP7, ACSBG1, ACSS2, ACSS3, ACTL7B, ACTL8, ACTN2, ACTR5, ACVR1, ADAD1, ADAM7, ADAMTS12, ADAMTS17, ADAMTS19, ADAMTS3, ADAMTS5, ADAMTSL1, ADAMTSL3, ADAP2, ADARB2, ADCY10, ADCY8, ADCY9, ADD3, ADGB, ADGRA3, ADGRB3, ADGRD1, ADGRE5, ADGRF4, ADGRF5, ADGRG3, ADGRL2, ADI1, ADRA1D, AEBP2, AFF1, AFG1L, AFP, AGAP1, AGAP2, AGBL1, AGFG1, AGMO, AGPAT4, AGPS, AGXT2, AHNAK, AIG1, AIMP2, AJAP1, AK5, AKAP13, AKR1E2, AKT3, ALB, ALDH1A2, ALDH5A1, ALDH7A1, ALG14, ALG9, AMBP, AMPD3, ANGPT1, ANK3, ANKH, ANKRD16, ANKRD17, ANKRD27, ANKRD28, ANKRD29, ANKRD42, ANKRD44, ANKRD6, ANKRD66, ANKS1A, ANKS6, ANO1, ANO10, ANO2, ANO3, ANO4, ANO5, ANXA13, AOAH, AOX1, AP2S1, AP3B1, AP4S1, AP5M1, APBA1, APBB1IP, APLF, APOD, APP, AQR, ARB2A, AREL1, ARFGEF1, ARFIP1, ARHGAP17, ARHGAP22, ARHGAP29, ARHGAP32, ARHGAP42, ARHGEF15, ARHGEF28, ARID3B, ARIH1, ARL9, ARMC9, ARNT2, ARPP21, ARRDC3, ARSK, ART4, ASAP1, ASAP2, ASB18, ASB3, ASB4, ASIC2, ASPH, ASTN2, ATAD2, ATAD5, ATF6, ATF7IP, ATG10, ATG4C, ATG7, ATIC, ATL3, ATP10A, ATP10B, ATP1B1, ATP2B1, ATP6V0A1, ATP6V0A2, ATP7B, ATP8A1, ATP8A2, ATP8B4, ATP9A, ATR, ATRN, ATRNL1, ATXN7L3B, AUH, AUTS2, AVL9, B3GAT2, BACH2, BAIAP2L1, BAK1, BANK1, BARX2, BATF2, BBX, BCAS3, BCAT1, BCKDHB, BCL11A, BDKRB2, BDNF, BFSP2, BHMT, BICC1, BICD2, BICDL1, BIRC2, BIRC6, BLNK, BLTP1, BLTP2, BLTP3A, BMP5, BMPER, BNC2, BNIP2, BORA, BPIFA3, BRAF, BRCA2, BRI3BP, BRINP1, BRINP3, BRPF3, BTBD7, BTC, BUB1, C10orf67, C12orf56, C17orf78, C1D, C1GALT1, C1QTNF7, C1orf198, C1orf87, C3orf49, C4orf33, C5, C6orf58, C7, C7orf57, C8B, C8orf34, C8orf76, C9, CA10, CA12, CA6, CAAP1, CAB39L, CACNA1E, CACNA1I, CACNA2D1, CACNA2D3, CACNB4, CADM1, CADM2, CADPS2, CALCR, CALCRL, CALN1, CAMK1D, CAMK4, CAMTA1, CAPS2, CAPSL, CARMIL1, CATSPER2, CBY2, CCAR2, CCBE1, CCDC125, CCDC148, CCDC15, CCDC171, CCDC175, CCDC3, CCDC6, CCDC60, CCDC85A, CCDC88A, CCDC88C, CCDC90B, CCDC91, CCDC93, CCL17, CCL20, CCL22, CCN4, CCNJL, CCNY, CCSER1, CCSER2, CD207, CD276, CD2AP, CD44, CD5, CD6, CDC37, CDC5L, CDCP2, CDH10, CDH12, CDH13, CDH18, CDH19, CDH2, CDH20, CDH23, CDH3, CDH5, CDH6, CDH7, CDH8, CDH9, CDHR1, CDIN1, CDK14, CDK15, CDK6, CDK7, CDK8, CDKL1, CDX1, CDYL, CEBPZ, CELF2, CELF4, CELF6, CEMIP, CENPU, CEP112, CEP126, CEP128, CEP250, CEP43, CEP63, CEP85L, CEP89, CEP97, CERKL, CERS6, CETN1, CFAP206, CFAP20DC, CFAP221, CFAP43, CFAP61, CFAP91, CFI, CHD1, CHD2, CHN1, CHN2, CHP1, CHRDL2, CHRNA1, CHRNA3, CHRNE, CHST11, CHST8, CHSY1, CIB2, CIMIP1, CIMIP4, CKAP4, CLASP1, CLCA2, CLEC4F, CLGN, CLIC5, CLMN, CLN6, CLN8, CLSPN, CLXN, CMSS1, CMTM4, CMTM8, CMTR1, CMYA5, CNBD1, CNBD2, CNGB3, CNIH4, CNKSR3, CNMD, CNN3, CNOT10, CNTFR, CNTN1, CNTN3, CNTN4, CNTN5, CNTN6, CNTNAP5, CNTRL, COBLL1, COG3, COG6, COL14A1, COL15A1, COL24A1, COL26A1, COL28A1, COL4A4, COL6A6, COLEC12, COLGALT2, COPS7B, CORIN, CORO1C, CORO2B, COX10, CPA6, CPB2, CPD, CPED1, CPLANE1, CPQ, CPS1, CPXM2, CPZ, CRADD, CREBBP, CRIM1, CRMP1, CROT, CRPPA, CRTAM, CRYBA4, CRYL1, CSF1R, CSF2RB, CSGALNACT2, CSMD2, CSMD3, CSNK1G1, CSRNP3, CSRP3, CTCFL, CTDSP2, CTNNA3, CTNNAL1, CTNNBL1, CTSC, CTTN, CTTNBP2, CUL3, CUL7, CUX2, CWC25, CWC27, CWF19L2, CXCL12, CXXC4, CYFIP2, CYTH3, CYYR1, DAAM1, DAAM2, DAB1, DACH1, DAD1, DAO, DAPK2, DCAF6, DCC, DCDC2C, DCLK1, DCLRE1A, DCTN1, DDAH1, DDIAS, DDR2, DDX10, DDX17, DEFB114, DENND11, DENND2A, DENND2B, DENND4A, DENND5B, DEPDC5, DERA, DESI2, DEUP1, DGKB, DGKE, DGKH, DHRS12, DHRS9, DHX33, DHX35, DHX37, DIAPH3, DIO1, DIP2C, DISC1, DLG2, DLGAP1, DMRT1, DMTF1, DMXL1, DNAAF11, DNAH10, DNAH11, DNAH3, DNAH5, DNAH7, DNAH8, DNAH9, DNAI2, DNAI4, DNAJC15, DNAJC17, DNAJC28, DNAJC5B, DNAJC6, DNAJC7, DNER, DOCK1, DOCK10, DOCK3, DOCK4, DOCK5, DOCK8, DOK6, DPH6, DPP10, DPP6, DPP8, DPY19L3, DROSHA, DSC2, DSC3, DSE, DST, DTL, DTNA, DTWD1, DYNC2H1, DYSF, DZIP1L, E2F7, EBPL, EDEM2, EDIL3, EDNRA, EEF1AKMT1, EFCAB11, EFNB2, EGFLAM, EGFR, EGR4, EHD4, EIF2A, EIF2AK2, EIF2AK3, EIF2AK4, EIF3E, EIF4E3, EIF4ENIF1, EIPR1, ELAPOR2, ELAVL2, ELMO1, ELOVL2, ELOVL7, ELP2, ELP3, EMC7, EMCN, EML1, EML6, ENOPH1, ENOX1, ENPP3, ENPP6, ENTREP2, EPB41L1, EPB41L3, EPB41L4A, EPB41L4B, EPC2, EPHA3, EPHA6, EPHB2, EPHX2, EPS15, EPS8, ERC2, ERGIC1, ERICH3, ESM1, ESR1, ESRP1, ESRRG, ETFA, ETFDH, ETV1, EVL, EXD1, EXOC2, EXOG, EYA2, EYA3, EYA4, F11, F5, FAM107A, FAM114A2, FAM124A, FAM13C, FAM171B, FAM174A, FAM174B, FAM180A, FAM181B, FAM184A, FAM91A1, FANCM, FAP, FAR1, FARP1, FASTKD1, FASTKD4, FAT4, FBLN5, FBN1, FBXL17, FBXL22, FBXL7, FBXO15, FBXO25, FBXO32, FBXO42, FBXO5, FBXO7, FER, FER1L6, FGD2, FGF10, FGF14, FGF2, FGF7, FGGY, FHAD1, FHIP1A, FHOD3, FIG4, FIGN, FKBP15, FKTN, FLI1, FLNB, FLT1, FMN1, FMN2, FMNL2, FN1, FNDC3A, FNIP2, FOCAD, FOXG1, FOXK2, FOXO1, FOXO3, FOXP1, FREM2, FREM3, FRMD5, FRMD6, FRMPD2, FRY, FSCN1, FSTL4, FSTL5, FYB1, GAB1, GAB2, GABARAPL1, GABBR2, GABPA, GABRA2, GABRB2, GABRG3, GABRR2, GAD2, GADL1, GALNT1, GALNT10, GALNT17, GALNT18, GALNT8, GALNT9, GANC, GAP43, GAPT, GAREM1, GARS1, GAS2, GATA6, GATB, GBE1, GC, GCA, GCFC2, GCLC, GCM2, GCN1, GCNT2, GDA, GDE1, GDNF, GEMIN4, GEMIN5, GEMIN6, GFOD1, GFRA1, GGCX, GINS1, GJC3, GK5, GLI2, GLI3, GLIS1, GLO1, GLOD4, GLRX5, GLT1D1, GLT8D2, GMDS, GNA14, GNAI1, GNAO1, GNAQ, GNG2, GOLGA5, GOLM2, GOPC, GPATCH2, GPBP1, GPD2, GPM6A, GPR137C, GPR33, GPX6, GPX8, GRAMD1B, GRB10, GRIA1, GRIA2, GRID2, GRIK2, GRIK4, GRIN2B, GRIN3A, GRIP1, GRK3, GRK4, GRM1, GRM5, GRM7, GSDME, GSG1L, GSTA4, GTF2A1L, GTF2F2, GTF2H5, GTF2I, GTF3C1, GUCY1A1, GUCY2C, GXYLT2, GZMK, HAGH, HAL, HAT1, HAUS6, HCFC2, HCN1, HCRTR2, HDAC9, HECW1, HECW2, HEPACAM2, HERC1, HERPUD2, HESX1, HGS, HGSNAT, HHLA1, HIP1, HIPK2, HIPK3, HK2, HLA-DOB, HLCS, HMCN1, HMCN2, HMGCLL1, HOATZ, HOGA1, HOMER1, HOOK1, HPCAL4, HPGD, HPSE2, HS2ST1, HS3ST3A1, HS3ST5, HSD17B14, HSD17B2, HSD17B7, HTR2A, HUNK, HYCC2, HYDIN, IBTK, ICA1, ICE1, ICE2, IDI1, IDO2, IER5, IFFO2, IFIH1, IFNLR1, IFT25, IFT52, IFT88, IGF1R, IGF2BP3, IGSF10, IGSF21, IKZF1, IKZF2, IL12RB2, IL15, IL17D, IL21R, IL23R, IL6ST, IL7R, ILDR2, INCENP, INPP4B, INPP5A, INSC, INSYN1, INSYN2B, INTS4, INTS6, INTS8, IPCEF1, IQCE, IQCH, IQGAP2, IQGAP3, IRAG2, IREB2, IRF2, ISG20L2, ISOC1, ITGA1, ITGA11, ITGA2, ITGA4, ITGA6, ITGA9, ITGB3BP, ITIH1, ITK, ITPR1, ITPR2, ITSN1, IYD, JADE1, JAM2, JARID2, JAZF1, JMJD4, JUP, KANK1, KANK4, KATNIP, KAZN, KCNAB2, KCND2, KCNH5, KCNH7, KCNH8, KCNJ1, KCNJ11, KCNJ3, KCNJ6, KCNK2, KCNMA1, KCNN2, KCNN3, KCNQ1, KCNQ3, KCNQ5, KCP, KCTD15, KCTD3, KCTD6, KDM7A, KDR, KHDRBS2, KHDRBS3, KIAA0586, KIAA0825, KIAA1549L, KIAA1614, KIAA1671, KIAA1755, KIF12, KIF13A, KIF14, KIF20B, KIF21A, KIF5C, KIF6, KIFC3, KIRREL3, KLF12, KLHL1, KLHL14, KLHL32, KLHL33, KLHL41, KLHL42, KMO, KNTC1, KPNA3, KRT20, KSR1, KSR2, KYNU, L2HGDH, L3MBTL3, LAMA3, LAMC2, LANCL1, LANCL2, LAPTM5, LARGE1, LARP1, LARP1B, LATS2, LCMT1, LCP1, LCP2, LDB3, LEPR, LEPROT, LGI2, LHFPL6, LIFR, LIMK1, LIPA, LIPC, LMBR1, LMBRD1, LMLN, LMO7, LMOD2, LNX2, LPAR1, LPAR3, LPIN2, LRBA, LRCH1, LRCH3, LRFN2, LRFN5, LRIG3, LRIT1, LRIT2, LRP1, LRP1B, LRP2, LRP8, LRRC63, LRRC7, LRRC9, LRRK1, LRRK2, LRRTM3, LSAMP, LSM8, LTBP1, LTN1, LYPD6B, LYRM9, LYSMD4, MAGI2, MAGI3, MAL2, MALRD1, MAN1A1, MAP2K5, MAP3K1, MAP3K19, MAP3K20, MAP3K21, MAP3K5, MAP7, MAPK10, MAPK13, MAPK14, MAPK8, MAPRE2, MARCHF11, MARF1, MARK1, MARK2, MARK3, MARS2, MASP1, MATN2, MAX, MBNL2, MCC, MCCC2, MCF2L2, MCM3, MCM9, MCPH1, MCTP1, MCTP2, MCUB, MDFIC2, MDGA2, MDH2, MDN1, ME1, MED12L, MED27, MED28, MEGF10, MEGF11, MEGF9, MEI4, MEMO1, METTL25, MEX3C, MFAP3, MGAT4C, MGAT5, MGP, MGST1, MGST2, MIB1, MICAL2, MICU2, MIDEAS, MIER3, MINPP1, MIOS, MIPEP, MIS18A, MKLN1, MLF1, MLH3, MLLT3, MLPH, MMD2, MNAT1, MOBP, MOCOS, MOCS1, MOCS2, MON1B, MORF4L1, MPPED2, MREG, MRNIP, MROH2A, MRPL44, MRPS10, MRPS31, MS4A15, MS4A8, MSANTD3, MSI2, MSRB3, MTCL3, MTHFD1L, MTR, MTRF1, MTRF1L, MTSS1, MTTP, MTUS1, MUSK, MYBPHL, MYCT1, MYH10, MYH15, MYL1, MYL10, MYL12A, MYL4, MYLK4, MYO10, MYO16, MYO1B, MYO1D, MYO1E, MYO3B, MYO9A, MYOCD, MYOM1, MYPN, MYRIP, MYSM1, MYT1L, MYZAP, MZT1, NAA16, NAAA, NAALADL2, NADK2, NAGPA, NAIP, NALCN, NALF1, NARS1, NARS2, NAV2, NAV3, NCALD, NCAM2, NCAPG2, NCF2, NCK2, NCKAP5, NCOA2, NCOR2, NDNF, NDRG1, NDRG4, NDUFC2, NDUFS4, NEB, NEDD4L, NEDD9, NEK5, NELL1, NEMF, NEO1, NFIA, NFKB1, NFRKB, NGDN, NHSL1, NID2, NIFK, NINL, NIPBL, NKAIN3, NLK, NMNAT2, NNT, NOCT, NOL10, NOL4, NOS1, NOSTRIN, NOTCH2, NOX3, NOX4, NPAS2, NPEPPS, NPHP3, NPR3, NPSR1, NR1H4, NRAP, NRCAM, NRDE2, NRF1, NRG4, NRXN1, NT5C1A, NTAQ1, NTM, NTPCR, NTRK2, NTRK3, NTS, NUDCD3, NUDT12, NUDT15, NUDT3, NUFIP1, NUP155, NUSAP1, NXNL2, NXPH3, NYAP2, OC90, OCA2, OGFRL1, OLA1, OLFML1, OPCML, OPN5, OPTN, OR10A4, OR10G6, OR12D3, OR2AE1, OR51I2, OR52N5, OR5C1, OS9, OSBP2, OSBPL3, OSBPL8, OSCP1, OSMR, OTOG, OTOGL, OTOP1, OTUB2, OTUD7A, OXR1, P2RX3, P4HA3, PACS1, PAFAH2, PAH, PAK5, PALD1, PALLD, PALM2AKAP2, PALMD, PAM, PAMR1, PANK1, PAPPA, PAQR5, PAQR8, PARD3, PARM1, PARP8, PARP9, PARVA, PATJ, PAX3, PCBP3, PCCA, PCCB, PCDH15, PCDH17, PCDH20, PCDH8, PCDH9, PCDHA3, PCLO, PCNX1, PCNX2, PCOLCE2, PCSK6, PDE1A, PDE1B, PDE1C, PDE4B, PDE4D, PDE6H, PDE7B, PDGFB, PDGFC, PDGFD, PDGFRL, PDK4, PDS5B, PDXDC1, PDZD2, PECAM1, PECR, PER3, PEX6, PFKFB2, PGBDF, PGK2, PGM2, PGM5, PGR, PHACTR1, PHACTR2, PHACTR3, PHC1, PHF20, PHLDB3, PHYH, PI4K2A, PIF1, PIGR, PIGU, PIK3AP1, PIK3C2G, PIK3C3, PIM1, PIPOX, PITPNB, PKD1L2, PKHD1, PKHD1L1, PKM, PKNOX2, PKP4, PLA2R1, PLAAT5, PLCG2, PLCH1, PLCXD2, PLEKHA5, PLEKHA7, PLEKHF2, PLEKHG1, PLEKHO2, PLLP, PLPP3, PLPPR1, PLPPR5, PLS1, PLXDC2, PLXNC1, PNPLA8, POC5, POLH, POLR1E, POLR2M, POLR3A, PON3, POSTN, PPARGC1B, PPBP, PPFIBP1, PPIP5K2, PPM1H, PPM1L, PPP1CC, PPP1R12B, PPP1R13B, PPP1R16B, PPP2R5C, PPP2R5E, PPP3CA, PPP4R3A, PRCP, PRDM2, PRDX5, PREX1, PREX2, PRICKLE2, PRIMA1, PRKCB, PRKD2, PRKRA, PRMT2, PRMT3, PROCR, PRODH2, PROM1, PRORP, PRPSAP2, PRR16, PRRC1, PSD2, PSD3, PSMB3, PSMC1, PSME4, PSPH, PTCHD4, PTGDR, PTGIS, PTH, PTH2R, PTK2, PTK2B, PTPN14, PTPRG, PTPRK, PTPRM, PTPRN2, PTPRO, PTPRR, PTPRT, PTPRZ1, PXDN, PXK, PXT1, R3HDM1, RAB30, RAB31, RAB3C, RAB3GAP2, RAB44, RABGAP1L, RABGEF1, RAD23B, RAF1, RAI14, RALGAPA1, RALGPS2, RANBP3L, RAP1A, RAP1GDS1, RAPGEF2, RAPGEF4, RAPGEF5, RARS1, RASGRF1, RASSF2, RASSF4, RASSF8, RASSF9, RBFOX1, RBL2, RBM11, RBM28, RBM47, RBMS1, RBMS3, RBSN, RCAN3, RCBTB2, RCOR1, RDX, RELB, RELN, RETREG1, REXO5, RFC1, RFX4, RGCC, RGL1, RGMB, RGS17, RGS7BP, RHBDD1, RHEX, RHOJ, RIC1, RIC3, RICTOR, RIF1, RILPL1, RIMBP2, RIMS1, RIMS2, RIN3, RIPOR2, RLBP1, RMDN3, RMND1, RND3, RNF130, RNF135, RNF150, RNF175, RNF180, RNF216, RNF32, RNF38, RNF6, RNF8, ROR1, ROR2, RPRD1A, RPS6KA5, RPUSD2, RRAS2, RRN3, RRP1B, RSF1, RSPH3, RSPO2, RTRAF, RTTN, RUBCNL, RUNX2, RUSC2, RXFP1, RYR2, RYR3, SACK1B, SACK1G, SANBR, SARM1, SART3, SASH1, SAXO1, SBF2, SBK1, SCAF8, SCAMP2, SCAPER, SCARB1, SCFD2, SCG5, SCIN, SCLT1, SCN10A, SCN11A, SCN1A, SCN2A, SCN5A, SCN8A, SCN9A, SCOC, SCP2, SCRN1, SCUBE2, SDAD1, SDC2, SDCCAG8, SDK1, SEC22A, SEC24B, SEL1L3, SEMA3A, SEMA3C, SEMA3D, SEMA3E, SEMA4D, SERGEF, SERINC5, SERP2, SERPINB11, SERPINE2, SETX, SF3B6, SFMBT2, SFTA2, SFXN5, SGCD, SGIP1, SGMS1, SGPP2, SGSM1, SH2D1B, SH2D4B, SH3PXD2B, SH3TC2, SHANK2, SHC3, SHCBP1, SHLD1, SHLD2, SHTN1, SIAH3, SIK3, SIN3B, SIRT4, SKIC3, SLAIN1, SLC10A2, SLC10A7, SLC13A1, SLC13A4, SLC14A2, SLC16A7, SLC16A9, SLC17A1, SLC17A8, SLC1A2, SLC1A3, SLC1A6, SLC22A1, SLC22A23, SLC22A8, SLC24A2, SLC24A4, SLC25A13, SLC25A15, SLC25A27, SLC25A46, SLC26A8, SLC28A1, SLC29A4, SLC30A5, SLC30A9, SLC35D4, SLC35F1, SLC35F5, SLC36A1, SLC36A4, SLC37A2, SLC38A11, SLC39A10, SLC39A12, SLC41A2, SLC43A2, SLC44A1, SLC44A3, SLC45A2, SLC47A1, SLC4A10, SLC4A4, SLC4A7, SLC5A12, SLC6A15, SLC6A4, SLC6A5, SLC7A14, SLC9A1, SLC9A8, SLC9A9, SLCO1A2, SLCO3A1, SLCO4C1, SLIT1, SLMAP, SLX9, SMAD3, SMAD6, SMARCA2, SMARCAL1, SMC2, SMIM13, SMOC2, SMURF1, SND1, SNTG1, SNTG2, SNX18, SNX30, SNX31, SNX6, SNX9, SOHLH2, SORBS1, SORCS1, SORCS3, SORD, SOX5, SOX6, SP3, SPAG17, SPAG5, SPATA13, SPATA16, SPATA17, SPATA6, SPATS1, SPDL1, SPEF2, SPG21, SPHKAP, SPMIP2, SPMIP7, SPOP, SPP2, SPPL3, SPRED1, SPRYD4, SPRYD7, SPTLC2, SPZ1, SQSTM1, SREBF2, SRGAP1, SRSF1, SSBP3, SSX2IP, ST3GAL1, ST8SIA2, ST8SIA4, STAB2, STAMBPL1, STARD13, STAT4, STEAP3, STIM2, STK17B, STK24, STK3, STK32B, STK33, STK38L, STK39, STOML3, STOX2, STPG2, STRC, STX12, STX2, STXBP4, STXBP6, STYK1, SUCLA2, SUCLG2, SULF2, SULT6B1, SUMF1, SUPT20H, SUPT3H, SUPT6H, SUSD1, SV2B, SVEP1, SWAP70, SYCP2L, SYK, SYNE1, SYNE3, SYNPO, SYT1, SYT10, SYT9, TACSTD2, TAF2, TAF3, TAF4B, TAF6L, TAFA4, TAL2, TANC1, TANGO6, TAPT1, TARS3, TAS2R7, TBC1D22B, TBC1D2B, TBC1D31, TBC1D9, TBX15, TBX5, TCEA3, TCEANC2, TCF7L1, TCP11L2, TCTN2, TDG, TDP1, TDRD3, TDRD9, TDRP, TEAD1, TECPR2, TECTB, TENM2, TENM3, TENM4, TEP1, TESMIN, TET1, TEX14, TFAP2B, TFCP2L1, TFF1, TFIP11, TGFBR2, TGM2, THADA, THSD1, THSD4, THSD7A, THSD7B, TIAM1, TIAM2, TINAG, TJP1, TJP2, TLN2, TM2D1, TM7SF3, TMC3, TMCO1, TMCO4, TMED3, TMEFF1, TMEFF2, TMEM106B, TMEM108, TMEM117, TMEM130, TMEM132B, TMEM132C, TMEM143, TMEM154, TMEM163, TMEM165, TMEM170A, TMEM170B, TMEM196, TMEM217, TMEM231, TMEM232, TMEM243, TMEM245, TMEM253, TMEM266, TMEM38B, TMEM45B, TMEM61, TMEM65, TMEM87B, TMIGD1, TMOD2, TMPRSS11D, TMPRSS11E, TMPRSS6, TMTC1, TMTC2, TMTC4, TMX4, TNC, TNFRSF11A, TNFRSF21, TNFSF11, TNIP3, TNKS2, TNN, TNNI3K, TNPO3, TNR, TOMM20L, TOPAZ1, TOPBP1, TP63, TPST1, TRABD2B, TRAM2, TRAPPC12, TRIM10, TRIM16, TRIM26, TRIM27, TRIM33, TRIM44, TRIM9, TRIO, TRNT1, TRPC3, TRPC6, TRPM1, TRPM8, TRRAP, TSHZ2, TSPAN14, TSPEAR, TTC21B, TTC23, TTC23L, TTC27, TTC29, TTC4, TTC5, TTLL5, TTLL7, TUB, TUBAL3, TULP4, TUSC3, TXNDC16, U2AF1, UBASH3B, UBC, UBE2Q2, UBE3C, UBXN4, UCK2, UGCG, UGGT2, ULK3, ULK4, UMAD1, UMOD, UNC45B, UNC5C, UNC79, UNC80, UQCC1, URB1, USP12, USP3, USP35, USP44, USP46, USP47, USP6NL, USP7, UST, UTP20, UTS2B, VAV3, VCAN, VEPH1, VIRMA, VMA12, VOPP1, VPS13A, VPS13C, VPS36, VPS41, VPS50, VPS52, VPS53, VSTM4, VTI1A, VWA8, VWC2L, VWF, WAPL, WASHC5, WBP4, WDFY1, WDFY2, WDR20, WDR25, WDR27, WDR37, WDR7, WDR70, WDR72, WDR76, WIPI2, WNK1, WRN, WWC1, WWC2, XIRP2, XKR4, XPR1, XRCC4, XRCC5, XXYLT1, YBX3, YIPF1, YIPF2, YWHAG, ZBBX, ZBTB43, ZC3H13, ZC3HC1, ZCCHC14, ZDHHC14, ZDHHC17, ZFAT, ZFP64, ZFYVE9, ZHX1, ZMAT4, ZNF143, ZNF217, ZNF268, ZNF277, ZNF304, ZNF341, ZNF366, ZNF394, ZNF407, ZNF451, ZNF462, ZNF572, ZNF618, ZNF684, ZNF710, ZNF84, ZNHIT6, ZP4, ZRANB3, ZSCAN31, ZSWIM6, ZZEF1

Column: 12864_2025_12133_MOESM10_ESM.xlsx-Supplementary_table_4_C-Unnamed_5
Genes (1939): AADACL2, AADACL3, AAMDC, ABCA12, ABCA13, ABCC2, ABCC9, ABCD3, ABHD14A, ABI1, ABL2, ABTB3, ACAD11, ACAN, ACBD3, ACOT7, ACOT8, ACP6, ACTL8, ACTR8, ACVR1B, ACY1, ADAM12, ADAM23, ADAMDEC1, ADAMTS14, ADAMTS17, ADAMTS18, ADAMTS2, ADAMTS5, ADAMTSL1, ADAMTSL3, ADAT2, ADCK1, ADCY5, ADCY8, ADD2, ADGRB3, ADGRD1, ADGRL2, ADGRV1, AFF3, AFG1L, AGBL1, AGK, AGL, AGTPBP1, AHI1, AHSA1, AIDA, AIG1, AJAP1, AK2, AK5, AK6, AK7, AKAP3, AKAP6, AKAP7, AKNA, AKR1B1, AKT3, ALB, ALCAM, ALDH1L2, ALG8, ALG9, ALK, ALKBH8, ALPK2, AMBRA1, AMDHD1, AMOTL1, AMPD1, AMPH, ANAPC15, ANAPC4, ANGPT1, ANK2, ANK3, ANKK1, ANKRD28, ANKRD6, ANKS1A, ANLN, ANO2, ANO3, ANO4, ANO6, ANTXR2, ANXA13, ANXA5, AOPEP, AP1G1, AP1S3, AP3B1, APBB1IP, APC, APOBEC1, APP, APPL2, APTX, AQP5, AQP6, ARF3, ARFGAP3, ARFGEF1, ARG2, ARGLU1, ARHGAP12, ARHGAP18, ARHGAP20, ARHGAP21, ARHGAP23, ARHGAP28, ARHGAP31, ARHGAP35, ARHGAP42, ARHGEF12, ARHGEF28, ARL6IP5, ARL8B, ARL9, ARMC2, ARMC3, ARMC8, ARMC9, ARMH1, ARPP21, ART4, ASAH1, ASB5, ASCL1, ASIC2, ASRGL1, ASTE1, ASTN2, ASXL2, ASXL3, ATF7IP, ATG16L1, ATG5, ATG7, ATIC, ATL2, ATM, ATP10B, ATP13A3, ATP13A4, ATP1A1, ATP2A3, ATP2B1, ATP2C1, ATP5F1C, ATP6V0A2, ATP6V1B1, ATP8A2, ATP8B1, ATP9A, ATRNL1, ATXN1, AUH, B3GNT3, B4GALNT3, B4GALT5, B4GALT7, BABAM2, BACH2, BARX1, BARX2, BATF, BBS10, BBX, BCAP29, BCAR3, BCHE, BCKDHB, BCL7A, BCL7B, BDH1, BEND5, BEND7, BICC1, BICD1, BICDL1, BIN1, BIVM, BMAL2, BMERB1, BMP7, BMPER, BMS1, BPGM, BPI, BPTF, BRCA2, BRI3BP, BSND, BTBD1, BTBD2, BTC, C10orf67, C11orf65, C1orf141, C1orf94, C2CD3, C4orf17, C6, C7orf25, C8orf34, C8orf89, CA10, CA5A, CACHD1, CACNA1D, CACNA1I, CACNA2D1, CACNA2D3, CACNB4, CADM1, CADM2, CAMK1D, CAMSAP2, CARD19, CARM1, CARMIL1, CASP6, CASP8AP2, CASQ2, CBLB, CCDC12, CCDC137, CCDC138, CCDC149, CCDC18, CCDC191, CCDC3, CCDC38, CCDC6, CCDC60, CCDC85A, CCL14, CCL28, CCN2, CCND2, CCNT1, CCNY, CCRL2, CCSER1, CCSER2, CD109, CD164, CD3E, CD53, CD82, CD86, CDC40, CDCA2, CDCA7L, CDH12, CDH19, CDH20, CDH22, CDH23, CDH6, CDH7, CDH8, CDHR2, CDHR3, CDIN1, CDKAL1, CDKL1, CDKN2A, CDON, CDS1, CEACAM19, CELA1, CELF3, CELF4, CELSR1, CENPS, CEP112, CEP126, CEP128, CEP250, CEP83, CEPT1, CERKL, CERS6, CFAP20DC, CFAP58, CFAP91, CFAP97, CFTR, CHAT, CHD2, CHD6, CHD7, CHKA, CHN1, CHRM3, CHRNA2, CHRNA3, CHST11, CHST9, CIB4, CIITA, CIMIP2C, CIT, CKAP4, CKAP5, CLASP2, CLCC1, CLCN3, CLCN6, CLDN10, CLDN8, CLEC4A, CLEC4D, CLEC6A, CLEC7A, CLGN, CLK4, CLMN, CLPX, CLSTN2, CLXN, CLYBL, CMPK2, CNBD1, CNKSR3, CNMD, CNRIP1, CNTN3, CNTN4, CNTN6, COA5, COCH, COG4, COG5, COG7, COL11A1, COL13A1, COL25A1, COL4A2, COL4A4, COL5A2, COL6A2, COL6A3, COL6A5, COL8A1, COLEC12, COPS7B, CORIN, COX15, COX5B, CPA3, CPA6, CPB1, CPED1, CPNE1, CPNE8, CPPED1, CPQ, CPVL, CRACR2A, CRADD, CREB3L1, CREB5, CRIM1, CRISP2, CRISPLD1, CRNKL1, CROCC, CRPPA, CRYAB, CRYBA4, CRYBG1, CRYGN, CRYL1, CSDE1, CSE1L, CSMD1, CSMD2, CSMD3, CSNK1G3, CSRNP3, CSRP2, CSTA, CSTPP1, CTDSPL, CTIF, CTNNA3, CTNNBL1, CTNND2, CTSA, CTSL, CTSO, CTTNBP2, CUBN, CUL5, CUX1, CWC22, CWC25, CWF19L1, CXADR, CXCL12, CYB5R5, CYFIP1, CYP19A1, CYP27A1, CYP27C1, CYP2U1, CYP4X1, CYP7B1, CYTH3, DAAM2, DAB2IP, DACH1, DAO, DAPK2, DCAF1, DCAF6, DCBLD2, DCC, DCDC2C, DCLK1, DCT, DCTD, DCTN1, DCTN3, DDIT4, DDR1, DDR2, DDX47, DENND1A, DENND2C, DERA, DEUP1, DGKE, DGKG, DHX57, DIAPH3, DIDO1, DIO1, DIP2B, DIPK1A, DIS3L2, DIXDC1, DKK2, DLG1, DLGAP1, DLST, DMRTA1, DMXL1, DNAAF4, DNAAF9, DNAH10, DNAH11, DNAH12, DNAH5, DNAH9, DNAI4, DNAJB9, DNAJC18, DNAJC21, DNAJC6, DNASE2B, DNM3, DNMBP, DOCK1, DOCK3, DOCK4, DOCK8, DOK6, DOP1A, DPF3, DPH5, DPP10, DPY19L4, DPYD, DPYSL2, DRAM2, DRC1, DRD2, DRD3, DSN1, DST, DTNA, DTWD1, DTX3L, DUOX1, DUOXA1, DYDC1, DYRK4, DZIP1, DZIP3, E2F7, EBPL, EDEM1, EDIL3, EDNRB, EEF2K, EFCAB6, EFL1, EFNA5, EFNB2, EFR3B, EIF2A, EIF2B3, EIF3H, EIF4G3, ELAC1, ELAPOR1, ELK3, ELMO1, ELMO2, ELMOD1, ELOVL7, ELP3, ELP6, EMCN, EML1, ENOPH1, ENOX1, ENTPD1, ENTPD7, EP400, EPB41, EPB41L1, EPB41L2, EPB41L3, EPG5, EPHA3, EPHA7, EPHB1, EPM2A, EPPIN, ERC1, ERC2, ERCC3, ERCC5, ERCC6L2, EREG, ERI3, ESR1, ESRRB, ETS1, ETV6, EVC2, EXOC2, EXPH5, EXT1, EXT2, EXTL3, EYA1, EYA2, EYA3, EYA4, EZR, F11R, FAAH, FAM117A, FAM120A, FAM135A, FAM168B, FAM171A1, FAM174B, FAM193B, FAM222A, FAM227A, FAM240B, FAM241B, FAM3C, FANK1, FARP1, FARS2, FBLIM1, FBN1, FBN2, FBXL17, FBXO42, FBXW11, FBXW8, FCHSD2, FECH, FER, FERRY3, FGD3, FGD6, FGF12, FGF14, FGF18, FGF6, FGGY, FHIP1A, FHOD3, FIG4, FKBP1B, FLACC1, FLI1, FLT3, FMN1, FMN2, FMNL2, FN1, FNDC7, FOXB2, FOXJ2, FOXO3, FOXP1, FRAS1, FREM3, FRMD4A, FRY, FRZB, FSD2, FSHR, FSTL4, FSTL5, FTO, FUT8, FYRD1, GAB2, GABRA6, GABRG3, GALNT1, GALNT13, GALNT17, GALNT7, GALNTL5, GALNTL6, GAN, GAP43, GAREM1, GARIN6, GAS2, GAS7, GASK1A, GASK1B, GBE1, GCC2, GCG, GDAP1, GEMIN2, GFOD1, GFPT2, GFRAL, GGA2, GHR, GK5, GLDC, GLI2, GLIS1, GLRA3, GLT1D1, GLTP, GMDS, GNAO1, GNG12, GNG2, GOLGA3, GOLGA5, GOLIM4, GPA33, GPAT3, GPATCH2L, GPBP1, GPCPD1, GPD2, GPHN, GPM6A, GPR156, GPR158, GPR176, GPR6, GPRC5B, GPRIN2, GPSM2, GRAMD1B, GRAMD2B, GRB14, GRIA1, GRIA2, GRIK1, GRIK2, GRIK4, GRIN2B, GRK6, GRK7, GRM1, GRM5, GRM7, GRP, GRXCR1, GSDME, GSE1, GSTZ1, GTF2B, GTF2H3, GUF1, GULP1, GXYLT2, H2AJ, H2AX, HACE1, HADHA, HADHB, HAL, HAND2, HBE1, HBS1L, HCLS1, HCN1, HDAC5, HDAC9, HDIP1, HEATR3, HEATR5B, HEBP1, HECTD2, HECTD3, HECW2, HEPHL1, HERC2, HERC3, HGD, HHLA2, HIBCH, HIP1, HIPK1, HK2, HMCN1, HNF1A, HPGDS, HS2ST1, HSD11B1, HSD17B12, HSD17B3, HSPB2, HSPBAP1, HSPH1, HTR2A, HVCN1, IDO2, IFI44, IFIH1, IFNGR1, IFNLR1, IFT140, IFT54, IFT74, IGF1, IGF2BP3, IGSF11, IGSF21, IGSF3, IKZF2, IL12RB2, IL18, IL22RA1, IL33R, IL5, IL5RA, IMP4, IMPG2, ING1, INKA2, INPP5D, INSR, INSYN2B, INTS12, INTS4, INTS8, INTU, IQCB1, IQCF5, IQSEC3, IQUB, IRAG2, IRF8, ISG15, ITGA10, ITGA2, ITGA7, ITGA8, ITGA9, ITGAV, ITGBL1, ITIH1, ITIH2, ITIH3, ITIH4, ITIH5, ITM2B, ITPR1, ITPR2, ITPRID2, ITSN2, IWS1, IYD, JADE1, JAML, JAZF1, JCAD, JMJD1C, JPH1, JPH2, KANK1, KAT14, KATNAL1, KATNAL2, KAZN, KCNA2, KCND3, KCNE4, KCNH5, KCNH7, KCNIP4, KCNK9, KCNMB3, KCTD14, KDM2B, KDM4A, KDM4C, KDR, KIAA0513, KIAA0586, KIAA0825, KIAA1217, KIAA1958, KIF13A, KIF13B, KIF15, KIF20B, KIF6, KIT, KLC1, KLF12, KLF7, KLF9, KLHDC4, KLHL14, KLHL18, KLHL29, KLHL42, KLRK1, KMO, KMT2C, KPLCE, KRT28, KRTAP8-1, KSR2, KYAT3, L2HGDH, L3MBTL3, LAMA2, LAMA4, LAMC2, LARGE1, LARGE2, LARP4B, LARS2, LATS2, LCLAT1, LCT, LDHC, LEF1, LELP1, LGR5, LIN52, LIN7A, LIPC, LIPG, LIPI, LIPT1, LMAN2L, LMBRD1, LONRF2, LOXHD1, LOXL2, LOXL4, LPIN2, LPP, LPXN, LRBA, LRCH1, LRIG2, LRIT3, LRMDA, LRP1B, LRP2, LRRC2, LRRC36, LRRC69, LRRC7, LRRC74A, LRRK2, LSAMP, LTBP2, LTBR, LVRN, LY96, LYSET, LYST, LZTS1, M6PR, MACF1, MAGI2, MAGI3, MAK, MALRD1, MALT1, MAN2A1, MANEA, MAP2K1, MAP3K5, MAP3K9, MAP7, MAPK10, MAPK8, MAPK9, MAPRE2, MARCHF4, MAT2B, MATCAP2, MATN2, MB21D2, MBIP, MBNL1, MBNL2, MBOAT1, MCC, MCCC1, MCOLN2, MCTP1, MCTP2, MCUB, MDFIC, MDFIC2, MDN1, ME2, MED12L, MED13L, MED19, MED30, MEGF11, MEI4, MELTF, METTL21C, METTL24, METTL25, MFN2, MFRP, MFSD2B, MFSD6, MGARP, MGAT3, MGAT4C, MGST1, MIA3, MINDY3, MIPOL1, MIX23, MKKS, MKLN1, MLANA, MLF2, MMACHC, MMP9, MMRN1, MOCOS, MORC1, MOXD1, MPHOSPH9, MPV17L2, MRNIP, MROH2A, MROH5, MROH8, MRPL4, MRPL42, MSANTD2, MSANTD3, MSI2, MSRA, MTAP, MTARC2, MTCL1, MTFR1, MTMR2, MTMR3, MTMR6, MTOR, MTPAP, MTR, MTRES1, MTSS1, MTUS2, MUTYH, MVB12B, MYCBP2, MYF6, MYH15, MYLK, MYO16, MYO18B, MYO1E, MYO1H, MYO3A, MYO3B, MYO5A, MYO5B, MYO7B, MYRIP, NAALADL2, NALCN, NALF1, NAMPT, NANOG, NAPEPLD, NARS1, NARS2, NAV2, NAV3, NBEA, NBEAL1, NCALD, NCAM1, NCF2, NCKAP1L, NCKAP5, NCOA2, NCOA3, NCOR2, NDC80, NDRG1, NDST3, NDST4, NDUFA2, NDUFB4, NEDD4L, NEK5, NELL2, NEURL2, NFATC2, NFIB, NIM1K, NIN, NINJ2, NIPA1, NIPAL2, NISCH, NLGN1, NLRC4, NME6, NME7, NME9, NMNAT2, NMNAT3, NMRAL1, NMT2, NMUR2, NNT, NOB1, NOL4, NOL7, NOS1, NOVA1, NOX3, NOX4, NOX5, NPAT, NPHP3, NPY2R, NQO1, NR1H4, NRCAM, NRP2, NRXN2, NSMAF, NT5DC3, NTM, NTMT2, NTNG1, NTRK2, NTRK3, NUBPL, NUP107, NUP153, NUP210, NWD1, NWD2, NXPE3, NXPE4, NXPH2, NYAP2, OAS1, OBSCN, OC90, ODAD4, OLFM2, ONECUT1, ONECUT2, OPCML, OR10W1, OR13C4, OR14J1, OR2AP1, OR2M4, OR4K2, OR51I1, OR51T1, OR5B2, OR5B3, OR6C4, OR6C74, ORC5, OSBPL3, OSBPL8, OSCAR, OSCP1, OSMR, OTOF, OTOGL, OXR1, P2RX4, P2RX7, PAAF1, PACS1, PACSIN2, PAG1, PAH, PAIP2B, PAK1, PALLD, PALM2AKAP2, PALMD, PAM, PAMR1, PAN3, PANX3, PAPLN, PAPPA2, PARD3B, PARG, PARM1, PARP11, PARP4, PARP8, PARP9, PARS2, PARVA, PATL1, PAWR, PAX5, PBX1, PBX3, PCBD2, PCBP4, PCCA, PCDH15, PCDH20, PCIF1, PCM1, PCNX2, PCSK1, PCSK6, PCSK7, PDE1A, PDE1C, PDE4D, PDE6A, PDE7A, PDE7B, PDE9A, PDGFRA, PDIA4, PDIA5, PDPN, PDS5B, PDSS2, PDZD2, PECR, PELI2, PEX5L, PEX7, PFKFB3, PGAP2, PGM5, PGPEP1, PHACTR2, PHACTR3, PHC1, PHC2, PHF2, PHF21A, PHF21B, PHKB, PHLPP1, PHOSPHO2, PHTF1, PHYH, PI4KB, PIBF1, PIERCE2, PIGN, PIGR, PIP4K2A, PIP4K2B, PJA2, PKN2, PKNOX2, PKP4, PLA2G6, PLA2R1, PLAC8, PLBD2, PLCB1, PLCL2, PLCXD3, PLD1, PLD5, PLEKHA5, PLEKHB2, PLEKHM3, PLOD2, PLPPR1, PLS1, PLSCR5, PLTP, PLXDC1, PLXDC2, PLXNA2, PMP22, PNPLA3, PNPLA5, POFUT3, POGLUT1, POGLUT2, POLR3B, POPDC1, POSTN, POU2AF1, POU2AF2, POU2F3, PPARA, PPHLN1, PPIL1, PPM1H, PPP1R12A, PPP1R14C, PPP1R16B, PPP1R1C, PPP1R3A, PPP2R2B, PPP2R3A, PPP2R3C, PPP3CA, PPP4R2, PRCP, PRDM1, PRDM2, PRDM4, PREP, PREX1, PREX2, PRKACB, PRKAR2A, PRKCE, PRKG1, PRKRA, PRMT8, PROX2, PRR15, PRR16, PRRT1, PRRX1, PRTFDC1, PSD3, PSMD4, PSPH, PTGER3, PTGFR, PTGIS, PTGR1, PTH, PTH2R, PTPDC1, PTPN14, PTPN4, PTPRA, PTPRG, PTPRK, PTPRN2, PTPRO, PTPRQ, PTPRR, PTPRT, PTTG1IP, PXYLP1, R3HDML, RAB10, RAB12, RAB18, RAB29, RAB7B, RABGAP1L, RACGAP1, RAD51AP1, RAD54L2, RALB, RALBP1, RALGAPA2, RALY, RARB, RASGRF2, RASSF5, RASSF6, RASSF8, RAVER2, RB1, RBM11, RBM19, RBMS1, RBMS2, RBMS3, RBP2, RBPMS, RBSN, RCAN1, RCAN2, RCN1, RCN3, RDH10, RDX, REEP1, REEP4, REG4, RELN, REPS1, RERG, REXO2, RFC3, RFX3, RFX4, RGS18, RGS20, RHBDD1, RHOT1, RIBC2, RIC3, RIC8B, RIF1, RIGI, RILPL1, RIMBP2, RIMS2, RIOX2, RIPOR3, RNF10, RNF11, RNF115, RNF125, RNF138, RNF139, RNF144B, RNF150, RNF168, RNF175, RNF214, RNF215, RNF216, RNF217, RNF32, RNF8, RNGTT, ROBO2, ROR2, RPA1, RPH3A, RPN2, RPS6KA2, RPS6KC1, RPTOR, RRAGD, RRH, RRP9, RSF1, RSPH4A, RSPO1, RSPO2, RSU1, RTCA, RTL6, RTN4IP1, RUFY1, RUSC2, RXFP1, RYBP, RYR2, RYR3, S100A8, S100B, SACK1D, SACM1L, SAG, SAMM50, SAMSN1, SARS1, SATB2, SAXO1, SBF2, SBNO1, SBSPON, SCAF8, SCAND3, SCAPER, SCARA5, SCARB1, SCD5, SCFD2, SCG3, SCIN, SCML4, SCN1A, SCN2A, SCN3A, SCN7A, SCN8A, SCN9A, SCP2, SCRG1, SCRN3, SCUBE1, SCYL2, SDC2, SDCBP, SDCCAG8, SDK2, SDSL, SEC24B, SEC63, SECISBP2L, SEL1L2, SEL1L3, SELENOO, SEMA3A, SEMA3B, SEMA3C, SEMA3E, SEMA5B, SENP6, SENP7, SERGEF, SERPINA5, SERPINA6, SERPINB9, SERPINI2, SESN1, SESN3, SETBP1, SETD4, SETDB1, SETDB2, SEZ6L, SFMBT2, SFSWAP, SGCD, SGCG, SGIP1, SGMS1, SGMS2, SH3D19, SH3GL2, SH3RF3, SHC3, SHC4, SHISAL1, SHLD1, SHPK, SHQ1, SHROOM3, SHTN1, SIAE, SIK2, SIK3, SIN3A, SIPA1L1, SIPA1L3, SIRT4, SLC10A2, SLC12A1, SLC12A8, SLC13A1, SLC13A3, SLC14A2, SLC15A4, SLC16A4, SLC16A7, SLC17A6, SLC17A8, SLC18A1, SLC18A2, SLC1A7, SLC22A13, SLC24A2, SLC24A3, SLC24A4, SLC25A20, SLC25A21, SLC26A5, SLC2A13, SLC2A9, SLC33A1, SLC35B3, SLC35D1, SLC36A1, SLC36A2, SLC37A2, SLC38A10, SLC38A11, SLC39A12, SLC39A14, SLC40A1, SLC41A2, SLC49A4, SLC5A8, SLC6A11, SLC6A15, SLC6A17, SLC6A20, SLC7A1, SLC7A8, SLC8A3, SLC9A8, SLC9A9, SLC9C1, SLCO1A2, SLIT1, SLX4IP, SMAD9, SMAP1, SMARCAL1, SMC1B, SMCO1, SMCO3, SMIM10L1, SMKR1, SMOC1, SMYD3, SMYD5, SNAP25, SND1, SNRNP35, SNTG1, SNX1, SNX10, SNX2, SNX25, SNX29, SNX30, SNX9, SOAT1, SOHLH2, SORCS1, SORCS3, SORL1, SP110, SPAG17, SPARC, SPCS3, SPDL1, SPINK5, SPON1, SPPL3, SPRED1, SPSB2, SPSB4, SPTLC1, SPTLC2, SRCIN1, SREBF2, SRGAP1, SRGAP3, SRGN, SSBP3, SSH1, ST14, ST3GAL3, ST6GAL1, ST7L, ST8SIA1, ST8SIA2, ST8SIA4, ST8SIA5, ST8SIA6, STAB2, STARD13, STAT1, STAU2, STIL, STIM1, STK3, STK32B, STK33, STK39, STK4, STMN2, STON2, STOX2, STPG1, STPG2, STX8, STXBP3, STXBP4, STXBP5L, STXBP6, STYK1, STYXL2, SUCLG1, SUDS3, SULF1, SULF2, SUMF1, SUN1, SUN3, SUSD1, SV2B, SV2C, SVEP1, SVIL, SVOP, SYCP2, SYK, SYN2, SYNE1, SYNE2, SYNE3, SYNJ1, SYNJ2, SYS1, SYT1, SYT10, SYT6, SYT9, TACC2, TAF3, TAF4B, TAFA4, TANC2, TARS3, TASOR2, TASP1, TATDN1, TATDN2, TAX1BP1, TBATA, TBC1D12, TBC1D14, TBC1D15, TBC1D30, TBC1D32, TBC1D5, TBC1D9B, TBCEL, TBX15, TBX5, TCAIM, TCF20, TCF4, TCTN2, TDRD3, TDRD5, TDRD9, TDRKH, TEAD4, TECRL, TECTA, TENM4, TERF1, TET3, TFCP2, TFCP2L1, TFDP2, TFEC, TG, TGFBR3, TGM2, TGM5, THADA, THAP4, THAP5, THEM4, THOC5, THRB, THSD7B, THUMPD2, THY1, TIAL1, TIAM2, TIGAR, TLL2, TM7SF3, TMC2, TMCO2, TMEFF1, TMEFF2, TMEM106C, TMEM108, TMEM117, TMEM131, TMEM131L, TMEM132B, TMEM132C, TMEM14A, TMEM169, TMEM184B, TMEM185B, TMEM200C, TMEM218, TMEM232, TMEM233, TMEM26, TMEM38A, TMEM44, TMEM51, TMEM53, TMEM63A, TMEM63C, TMPRSS11E, TMPRSS13, TMSB4X, TMTC1, TMTC2, TNC, TNIK, TNIP3, TNN, TNNI3K, TNR, TNRC18, TNRC6B, TOGARAM2, TOPAZ1, TOX2, TP53I11, TPCN1, TPD52, TPGS2, TPH2, TPMT, TPR, TPRG1, TRABD2B, TRAM1, TRAPPC10, TRAPPC9, TRDMT1, TRERF1, TRHDE, TRIM2, TRIM29, TRIM44, TRIM55, TRIM66, TRIM67, TRIM72, TRIP12, TRNT1, TROAP, TRPA1, TRPC4, TRPC6, TRPS1, TSHR, TSHZ2, TSHZ3, TSPAN11, TSPAN12, TSPAN9, TSPO, TTC21B, TTC28, TTC29, TTC9, TTF2, TTLL1, TTLL2, TTLL5, TTLL8, TTPAL, TTYH1, TUB, TUBGCP5, TUFT1, TULP3, TUSC1, TUSC3, TXNDC11, TXNDC12, TXNDC16, TXNL1, TXNRD1, UBE2E3, UBE3B, UBE3C, UBR4, UBTD2, UBXN2A, UCP1, UGGT1, UGT8, UIMC1, UMPS, UNC13A, UNC5D, UNC79, UNC80, UPK1B, UPK3A, UPP1, UQCRC1, URB1, URB2, UROD, USP2, USP24, USP25, USP30, USP42, UST, UVRAG, VANGL1, VAT1L, VAV3, VGLL4, VIM, VIPR2, VIT, VKORC1L1, VOPP1, VPS13A, VPS26C, VPS41, VPS54, VPS8, VSIG10, VSNL1, VSTM5, VSX2, VWC2L, VWF, VXN, WAC, WARS2, WASF3, WASHC4, WDCP, WDFY3, WDPCP, WDR27, WDR3, WDR33, WDR49, WDR55, WDR59, WDR64, WDR7, WDR77, WHRN, WLS, WNK2, WNT5B, WSCD2, WWC2, XDH, XKR4, XPO4, XPO6, XRCC1, XRCC4, XRCC6, XXYLT1, XYLB, YARS1, YEATS2, YIPF1, ZBTB11, ZBTB16, ZBTB20, ZBTB37, ZBTB38, ZBTB7C, ZC3H12C, ZC3H7B, ZC3HC1, ZCCHC10, ZCCHC2, ZCCHC7, ZDHHC17, ZDHHC3, ZDHHC4, ZDHHC7, ZFP64, ZHX3, ZMIZ1, ZMYM2, ZNF140, ZNF180, ZNF202, ZNF365, ZNF366, ZNF384, ZNF397, ZNF407, ZNF438, ZNF532, ZNF536, ZNF554, ZNF583, ZNF609, ZNF618, ZNF687, ZNF704, ZNF782, ZNF786, ZNF79, ZNF8, ZNFX1, ZNHIT6, ZNRF3, ZP4, ZPBP, ZPLD1, ZRANB3, ZSCAN16, ZSCAN23, ZYG11A
